Paper: PMC11940526
Source: Rummagene, which extracts columns of genes from supplementary tables. Genes are given as human symbols even where the study used another organism, and not in the table's order.

Column: biomolecules-15-00413.nxml-Table_2-Molecule; biomolecules-15-00413.nxml-Table_3-Molecule
Genes (6): GFAP, MBP, CNP, PDGFRA, MOG, GPAT3
